Paper: PMC11966411
Source: Rummagene, which extracts columns of genes from supplementary tables. Genes are given as human symbols even where the study used another organism, and not in the table's order.

Column: DataSheet1.docx-0-Gene
Genes (9): HDAC1, ALOX12, F2, FASN, CASP3, PRKCA, AKT1, GAPDH, PTGS2

Column: DataSheet1.docx-2-Targets
Genes (276): ESRRA, IGF1R, SLC5A2, PARP1, EPHB4, AOC3, CNR1, IDH1, CDK6, BTK, OXTR, LCK, ESR2, FGF1, ADRA2A, PDGFRB, PTGIR, SIRT2, ADRA1D, DYRK1B, NOX4, PTGER3, KDR, AHR, CYP19A1, PSEN2, GLO1, LDHA, MAOB, DPP4, HDAC1, LIMK2, TOP1, C5AR1, ABCB1, PIM1, CCNB3, LGALS8, PDE10A, PGR, F2R, FGFR1, PIK3CB, MTOR, TH, ADK, DRD2, CD38, SLC29A1, NOS2, TRPV1, PREP, IL2, SLC7A5, AKT1, SLC5A1, MMP2, SETD7, CASP7, CFTR, CLK4, PTGER2, PRKCE, CSNK2A1, HSD17B2, ADRA2B, CYP2D6, PTGER4, ADORA1, ACHE, HPSE, CXCR1, MET, ITGAL, HRAS, KIT, AKR1B1, PSMB5, PFKFB3, P2RX7, MAPK14, GSK3A, CYP51A1, PER2, MMP12, PIK3CD, CSF1R, EPHA2, TBXAS1, PLK1, CTSS, FASN, GABBR1, CLK2, CA5B, CA4, CA7, ACLY, AMY1A, CA12, GAPDH, TACR3, PRKCG, HSPA5, BRD3, MAP3K9, HSD11B1, MDM2, AURKB, PTGFR, FAP, PRKCB, S1PR3, BCHE, ALOX15, PPP2R5A, CDK2, PGGT1B, F10, EHMT1, NEU3, NAMPT, CXCR2, ALK, CAPN2, CDK5R1, AXL, VEGFA, TNKS2, ABL1, BRAF, MMP7, NAE1, CCNB1, EDNRA, TRPV4, OPRM1, CDK9, NR3C1, HTR1A, ADORA3, CA5A, MAPK11, HDAC4, BRD4, HSP90AA1, TNF, SYK, IMPDH2, CA9, EHMT2, PRKCQ, EPHX2, HTR2C, ATP1A1, ABCG2, TRPA1, PTPN1, TBXA2R, VAV1, STAT3, CCNE1, HPGDS, GBA1, ALOX5, MMP1, F2, HTR2A, MMP9, CA1, ALOX12, PDE9A, DYRK1A, PTGER1, CYP1B1, FGF2, HSD17B1, PPM1B, CA2, CASP1, PTGS1, SRC, ADRA2C, CDK5, LIPE, PTGES, KDM4C, TERT, CAPN1, PARP2, AMD1, CBR1, LRRK2, LGALS3, ITK, CNR2, HTR6, CASP3, ABCC1, PTPRS, AURKA, TYR, TAS2R31, FLT3, APP, PIK3CA, MAP2K1, CFD, HSPA8, SHBG, LGALS4, RORC, ERBB2, AR, CLK1, CCR1, CHRM3, AVPR1A, JUN, TTR, OPRK1, IRAK4, PPP1CC, CDK1, CTSV, BACE1, PGF, TAAR1, TACR1, EGFR, DRD3, CA3, AHCY, MMP13, PYGL, XDH, GLI1, OPRD1, RHOA, GRK6, CA6, AKR1C3, ARG1, FYN, ESR1, P2RX3, ADRA1A, PTPN2, WNT3A, CA13, MME, MMP8, PTGS2, CA14, MAPK1, MCL1, PRKCA, ADORA2A, MAOA, BCL2L1, HMGCR, ADORA2B, GABBR2, CTSL, NEU4, ADA, TNKS, HTR1B, GSK3B, PSMB8, CTSK, AKR1B10, PRCP, KDM4E, PRKCH, TOP2A
